Paper: PMC12423332
Source: Rummagene, which extracts columns of genes from supplementary tables. Genes are given as human symbols even where the study used another organism, and not in the table's order.

Column: 41392_2025_2380_MOESM1_ESM.docx-9-Protein_Name
Genes (122): SNAP25, ANXA7, ACADL, GLUD1, ESD, CD99L2, COL12A1, RPGR, MAPDA, SNX1, MPST, ACSL6, APEX1, EZR, FAH, RAB6B, FABP7, RBM3, KCNIP3, TFRC, KCNN2, ASNS, IPCEF1, DDX3Y, UBE2A, ACADS, CLIC1, EIF1, GUK1, MEA1, PRXL2B, ALDH1A1, TUBA8, TOM1L2, ME3, ADORA1, SNX2, ACTR5, MRPL48, NPTXR, SLC38A3, ITIH3, BPNT1, NBDY, ENPP2, ADI1, CHN2, DAP, SLC13A5, AQR, NF2, PPIH, FTL, GNPAT, PRXL2A, ACY1, HMGCS2, GSTM5, DPP6, PPWD1, HNRNPD, FMO5, NADK, PDE1C, MANEA, PAK1, DFFA, RIT1, DNPEP, SLC1A6, ANAPC11, IL1R1, GLOD4, FRRS1L, HPX, CAMK2A, SNX18, ENPP6, TNC, SCCPDH, RPA2, EHD3, NUDCD3, ITPKA, CPNE9, CWF19L1, KCND2, NDUFS1, SLC8A1, VCAN, CMPK2, SLC45A1, NFYA, NNT, RIDA, ARSA, NCALD, GANC, LDHA, IGSF11, CDIP1, TRMT10C, TMTC4, PPP1R37, SMARCC1, TRAF7, RAP1GAP2, NDUFB2, NOS1, FABP5, PANX2, CHPT1, MAL2, VDAC3, SEMA7A, THRSP, MANBAL, SCG2, TONSL, CARS1, LGALS1, EIF4G3
